Paper: PMC3465555
Source: Rummagene, which extracts columns of genes from supplementary tables. Genes are given as human symbols even where the study used another organism, and not in the table's order.

Column: mmc2.xlsx-all_peaks-Unnamed_13
Caption: in order to account for differences in ChIP efficiency. See also Figure S4D and **Table S5**  Document S2. Table S5
Genes (290): PDCL2, CISD3, GPA33, MAPT, PLA1A, EPHX2, FAM81A, SPRY4, GPAT2, SLC15A1, MINDY1, MANBA, FHOD3, LAMA1, SOX17, PLA2G4E, DLC1, SNAP91, MAGEA4, PLEKHG1, LRRC34, PPP1R14D, MYO1F, TBX3, ZFP28, NT5E, SLC37A1, BCAT1, PRMT8, AP1S2, CNPY1, ADHFE1, TNFSF13, NR0B1, PITPNC1, UTY, APLP1, DDC, COBL, RYR3, NXF3, SERBP1, AGTPBP1, TCF4, RNF17, ADAM23, LGALS3, TRIM63, SLC66A2, EFHC2, GRSF1, LIFR, ANKRD33B, SLC6A1, EXOC3L1, SLC6A8, JAM2, CABP1, GLI2, FUT9, ECH1, MSRB2, GJC1, ACAA2, NOTCH4, LRRIQ4, PARVB, ILDR1, GTSF1, UBXN2A, AFF1, SORD, ADAP1, TRIM7, CUBN, NPL, SCML2, NANOG, ITPKA, TUBB2B, SLC4A5, FCGR2B, IL34, PNMA5, TLE5, TTC29, SMARCAD1, HORMAD1, NAPSA, PPM1J, AMPD3, PZP, TEX14, FKBP6, KAT2B, CLSTN3, ACP6, MMRN2, AK7, LIMA1, MORC1, RPP25, CEACAM20, SALL3, RIGI, SMYD1, TST, SHF, FXR1, MYO1G, AOAH, RTKN, SFRP1, PFKP, AIRE, ADPRH, OOEP, SLC25A20, SLC11A1, TRIML1, AARD, PRSS50, PAX8, SKIC3, SLC5A1, NSG2, CTSH, SPATS1, SLC29A3, MLANA, CNNM2, DLGAP3, KAT6B, SULT6B1, PDE9A, PRELID2, EGFL6, CD68, ZFP57, HSF2BP, STAT5A, TPK1, CATSPERD, TET2, TTPA, STAT6, FEZ1, KYAT3, GPRASP2, ZHX1, CLCA4, ALPL, DRC9, TCL1A, TRH, RPL39L, SGK3, AK4, MRAS, DHTKD1, KIF20B, CSAD, UBTFL1, CNTNAP2, TULP2, SMTNL1, CMKLR1, CLCNKB, COXFA4L2, TMEM40, POLA1, RCSD1, RSPH4A, DCBLD1, MYL11, PRDM14, GSTA3, ACCSL, FAM25C, GALNT6, KLHL10, KLF4, DCLK3, PRKCA, KIT, NCOA1, BBS2, RAPGEF3, SPN, MLH3, AASS, KCTD8, DRAM1, MICAL1, LRRC2, TNNI3, GPR160, MYOT, NR5A2, KIF14, KLK1, A2M, EGR1, GPX2, HAP1, NAB2, CALHM5, RINL, CDX1, BLNK, KLF2, ABCC5, ETV4, VEGFC, BDH2, HSD17B14, ATP12A, ZP3, AFG1L, EBP, SLC17A9, KLB, SMC1B, CIDEA, ST8SIA6, CABP4, PRSS35, HAL, NAPEPLD, CHRNA9, SOHLH2, MCM3AP, PLEKHA4, INO80, PTGER2, COX7B2, PURA, VPREB1, ESRRB, MITF, INPP5D, SPIC, SMARCD3, SFXN2, SLC47A1, MTUS1, FZD5, NFIB, TFEC, LRRC31, KLF15, NID2, MCF2, LAPTM5, TRPS1, NID1, DPYS, TKTL1, DAZL, INHBB, ACAP1, DAPP1, NTN1, APOC1, FETUB, PKHD1, AS3MT, PRAMEF12, ZYG11A, NKX6-3, YES1, ARHGAP30, PAPOLB, GJB5, APOM, UCP2, SEMA4A, SLC38A5, CPT1A, TBC1D19, DENND2C, CAMK1D, SRGN, ANGPTL4, PDGFRA, CDYL2, TTC39B, DDX3Y, STMN3, PDHA2

Column: mmc2.xlsx-all_peaks-Unnamed_15
Caption: in order to account for differences in ChIP efficiency. See also Figure S4D and **Table S5**  Document S2. Table S5
Genes (1240): ZBTB8A, DPPA2, HOXA5, CFAP45, MYBL2, UCP2, L2HGDH, TCF15, NUP35, ACAD11, SI, BRCA1, ADAT2, THOP1, CDK6, GEMIN5, LSM8, SEMA4B, MELK, PPP1R1A, RPL35A, WDR5, BLNK, GRSF1, PGAM2, OVOL2, AMIGO2, ABI3, PHPT1, NMRAL1, MTOR, NME3, RAD51, ETV1, SETX, CHTF18, PIWIL2, CDYL2, BBS7, SLCO4C1, COL17A1, CBX3, NPM3, NANOG, PHF6, PPP2R5C, FTHL17, IMPDH2, PLEKHB1, TOX3, LCTL, RPL29, IGDCC4, RLBP1, SSBP1, RPA2, GET1, ETV2, BCL3, DNA2, HSD17B8, MYH14, ICE2, ESRRB, BCKDHB, COX7B, DAPP1, PRPF31, DEK, NIPSNAP1, NOLC1, PCYT1B, HAUS1, CRADD, AGPAT5, ZNF423, ICAM5, NONO, B4GALNT4, CSH1, TWNK, DPP4, RPS12, RETSAT, PLAU, FSD1, SLC38A5, IPO11, PSMG1, MIPEP, RAB27A, IGSF9, SMPDL3B, AOAH, CCNJL, METTL5, TK1, NIN, NMNAT2, PDZD4, WNT6, ITPK1, ZFP36L1, NRTN, PCGF6, TCL1A, DNAJC6, PPIF, ADI1, FIGNL1, CDCA7L, VIL1, NUP37, TADA2A, KIRREL2, ACY1, MTRR, HSF2, CROCC, NANOS1, LGALS2, GNAT1, ARHGEF15, BMP4, SLC6A1, CENPM, GEMIN6, ZCCHC12, CLSPN, SUSD2, IPMK, EPPK1, ARRB2, ALDH4A1, UBE2D1, XPO5, DRC9, POLR2H, NTAN1, ELP1, AURKB, OGT, FOLR1, CITED4, RPA3, EED, DUSP22, RPS24, RPP25, MSTO1, SLC2A5, FOS, UBE2E3, TTLL6, SLC39A4, THOC6, DUT, BIRC2, UBXN11, WRN, USP6NL, CUL2, PTGER3, TAF6, GJB3, SUV39H2, C8G, CEP112, DYRK3, ELAVL4, SARS2, LIN28B, UNG, RHBG, BTBD2, PAK4, RARG, PADI4, LNX1, DLGAP3, PHYH, HORMAD1, DPPA4, AP1G2, MTG1, CCND3, DES, KIF5A, EFS, FGF17, CHST8, SLC11A1, TRIM6, RHEBL1, CRYM, RPF2, TMPRSS5, PTPN18, RASIP1, MMRN2, SBK1, MCM9, PADI2, TCEA3, E2F2, TINF2, GGT1, GSR, FOXJ1, DALRD3, INSM1, SNRPD1, ABCG2, TENM4, TFB1M, CKAP2, FAHD2A, SNAI3, ZNF296, CHRNA9, PES1, RALGPS2, WDR12, NUBPL, BNC2, GBX1, RGS14, POP1, GFRA3, OLIG2, TLE4, MORC1, PPP1R14A, ANAPC10, TPMT, ZSCAN10, FASTKD5, PRRG3, UPK2, CCDC28B, GGT6, SCML2, SLC25A12, UBA52, SLC7A9, HAGHL, CD55, ISYNA1, EMB, GLMN, WDR76, PELP1, GSTA3, PDZD11, HAP1, SNRPD2, CD79B, KLHL12, NUP54, SLC29A2, MTHFD1, SUPV3L1, STOML2, GNG3, PTPRZ1, MRPL35, RUVBL1, AQR, ARHGAP9, LYPLA1, GSDMD, ATCAY, DNER, CRACR2B, NKX6-2, MYO15B, NAA15, CDC23, RUVBL2, LDHC, MCM2, ASIC1, BCL2L11, FGB, BSPRY, AARD, DHODH, PTGS1, MOV10, EGFL7, PSORS1C2, VWA1, IRAK3, SQLE, FOXD3, FREM2, MLANA, LTB4R2, NOXO1, LAG3, CBS, RASGRP2, FGFBP1, ADGRG1, RNF138, MTMR9, RBM12, PHLDA2, ETV5, TRAP1, SRSF2, ZAP70, JAK3, SERBP1, IL17RE, GLI2, BARD1, HEATR1, SLC1A3, PYCARD, GPD2, DYNC2I2, FBXO31, PLCXD1, CDK4, PDK3, BBS2, PHF11, ABCC4, RFX7, CRTAC1, GAR1, RPL3L, KBTBD4, B3GNT7, RYR3, SLC25A32, WDR35, ST6GALNAC3, MCF2, OSGEP, ENO3, ANKRD35, ASPA, NME5, FDFT1, NUP42, NEFH, MPST, PYCR1, DPY19L1, LRRC40, SELENBP1, KIF14, EPCAM, RHD, FNBP1, GPR83, PGAP6, EFHB, EXOSC2, PML, JAG2, CEP55, EBNA1BP2, CEP97, DTYMK, MPZL2, NEK2, CDC26, NDUFS8, PRMT3, CSE1L, POLR1A, KIF15, HPDL, EVPL, NFATC2IP, UXS1, TMEM71, PPP1R9A, BUB1B, GRTP1, NKRF, RPAP1, NELFCD, SORL1, LPL, WFDC2, DCLRE1B, ZKSCAN5, SPA17, KLF2, HIGD2A, WDR31, DOC2A, APEX1, SHMT1, LIG1, PIM2, GRB7, NPHS1, TMEM54, NUP210, RCOR2, CRIPTO, SNRPG, RPA1, FCSK, CDCP1, PPAT, DFFB, RERG, NRROS, POLR3G, BTAF1, LRCH1, U2AF1L4, RBM27, TFDP1, PLVAP, SLC5A5, TTK, ZSWIM1, SHANK3, PSD4, RAB19, ITPKA, KNTC1, SSBP2, HLF, ZMAT4, RAPGEF5, ADAM23, FDXR, ST8SIA1, THPO, ZP3, DHCR7, PRSS16, GPA33, PIGL, CLCNKB, MPV17L, MMS19, POU5F1, GPSM3, PSMG2, MSC, INHBB, QDPR, MAP4K3, SEMA4A, NUDT14, RAB25, RPL14, GTF2I, NUP160, TJP3, SAAL1, SLC6A15, RCL1, HAL, GCAT, COX7C, LIPH, MORN2, MASP2, TESK2, HDAC1, TARS2, LACTB2, DPH6, PHC1, PPIH, STMN2, DDX11, ACAT2, DONSON, HNRNPH1, PLXNB1, FKBP3, NSDHL, RRS1, UBA6, BBS10, ATP5MF, TUBB4B, ALDH1L1, PRODH, KRTDAP, TGM1, HGH1, INTS11, DMRTC2, THNSL1, TUBB, FASTKD2, NKX6-3, SMS, NDUFA10, MLXIPL, PTCH2, RAMP3, NCAPH, MAD2L1, GBA2, PHTF2, TFRC, HYLS1, SOX15, CDKL2, USP46, CCNE1, BCAT1, GSTA4, TRIP13, CENPP, LARGE2, ALDOC, TRH, SEMA5B, SRSF6, LEO1, GSTM3, MCTS2, TUBB2B, ANKRD45, SNRPE, RLN1, UNC13A, XAB2, ING5, NDUFA11, FZD9, DDX18, RPS6KA6, RTEL1, RAPH1, METTL27, PKP2, WT1, DMD, OXSM, SPATS1, ATL2, ORC1, ESRP1, NUDT5, MOV10L1, SKP2, PDGFA, TSKS, LAT, IGSF21, PRSS50, KLK10, RAD54L, SOX2, CELF5, NR6A1, ANPEP, CENPA, DDC, RBP7, PRR11, CCNB1, H1-5, PCGF1, FARSB, RAD51AP1, COL18A1, KAT6B, MAEL, GALK1, POLI, CDC25C, TTC32, ZFP41, FBXO5, TMEM88, BCKDK, BCL6B, JRK, HPN, KIF11, TUBGCP6, DPYS, NRARP, QTRT2, MYB, GNA14, ANKLE1, SLC16A9, ERCC6L, CCDC88B, EXO1, LAMC2, PORCN, B3GNT2, CLCN1, FCHO1, DIRAS1, SNX5, NODAL, KIF23, MYL11, DDX47, POLR2B, GALNT3, SLC7A7, MAPT, TRIM28, RSPH1, GBP1, KNDC1, ALG8, SSX2IP, IDI1, SSBP4, FGR, WDHD1, PSMC3IP, MSH6, EFHD1, TPST1, TULP2, USP21, GTF2H3, ERBB3, MAP2K6, NOTCH4, NUP205, MSH2, ZFP42, PIAS2, LRRC34, LRP8, PARP1, MORN1, COPS3, SACM1L, ITGB3BP, CEP70, DCK, NOL11, NCAPG2, FANCA, ITGAE, CDC25B, TUBG1, PRPS1, RPS6KA5, PLAC8, LY6G6D, PARP12, MCAM, MB, RASD1, PRTG, GJB5, DCTD, SGK2, NFS1, ACKR3, CDC14B, RHOBTB2, CENPU, PDZK1, PRAMEF12, VARS2, NANOS3, CDCA3, CECR2, HORMAD2, ETNK2, WASF1, MRPS35, TTN, JADE2, THUMPD3, NUP43, CPA2, RASL11A, KLK8, PDK1, ACP6, SNRPA1, PTRH2, STARD7, GPAM, LRPPRC, PLCB3, SRSF7, NGFR, ZW10, AP4M1, LTBP4, FBP1, LCK, CEP78, DKK1, D2HGDH, PRKDC, CFAP184, TGM3, CCT4, PANK1, GLO1, CLDN3, PPM1J, DROSHA, PSENEN, RPS28, FAM110D, TLCD1, PASK, CBLN1, IFRD2, NTHL1, PRPF40B, IPO9, KANK3, DNMT3B, CAD, PEX10, TRDMT1, GJC1, HNRNPA1, ALOX12, CTBP2, SMYD5, LLGL2, USP28, RAD51C, SHCBP1, FNTB, NECAB2, ACTN3, HSD17B14, UBASH3A, AIRE, INTS10, MED25, CCDC18, MUTYH, ZBTB32, SEC61A2, NOS3, EML4, STMN1, TRIM24, GINS1, CLSTN3, CYSLTR2, LSM2, DEPDC5, SLC40A1, CDK10, POLG2, MS4A10, CHCHD4, GNG2, ZFP2, ALG13, AMPH, PLA2G1B, MYO19, RPE, FANCD2, MRPL40, SMARCC1, CCNE2, NOD1, ACAP1, ADAMTS8, PNP, CDC6, NXF1, LY75, GEMIN4, RAPGEF3, CD38, GLDC, IFITM2, SLC51A, RFXANK, NME7, MMP9, MEST, PBK, SYCE1, TRMT10A, LIN28A, NUDT21, SMYD4, MRPL15, ZNF235, LDHD, TIPE1, DCBLD1, BZW2, PLEKHG1, BABAM2, SOS1, APOL6, TSPAN32, NASP, TRUB1, PRKN, ST6GALNAC2, CHST5, VPS54, SPIC, TSR1, CNGA3, EEF1G, DNASE2, GOT1L1, PDS5B, E2F8, TACSTD2, LAP3, DPYSL5, OLIG1, SNRPB2, LRRC56, OXR1, SLC44A4, TMEM97, PPWD1, WDR55, IQGAP3, CCNA2, PTGIS, WDR36, MRPL36, CRISP1, ENPP3, VWCE, NRGN, CENPT, HAT1, EME1, WRAP53, ELP3, NECAB3, KDM3A, REXO2, TBL3, EMC8, SCN3B, SLC25A13, ATXN3, NUDT1, SETD4, FASTKD3, MYH3, RFX2, RPS20, APOC1, PDYN, SCGB3A1, FIBP, APOC2, ELAVL2, JAM2, PDCL2, NAA40, CSTF2, F2RL1, DAB1, PMPCA, DNAAF19, MORC3, CBX7, IMPA2, WNT5B, CDC42EP4, STAT4, IFNLR1, LAGE3, GDF3, GSG1, NRM, TIMM9, TOE1, KBTBD11, KYAT3, TEAD4, CAPSL, ULK4, DENND1C, JMJD1C, CENPI, RPP40, H2AC15, CORO1A, CTCF, FUT9, TRAPPC1, KLF5, ETV4, E2F5, RAD1, RAB11FIP4, MOB3B, KBTBD8, MCM3, PSMA8, FXYD3, FANCL, NIT2, AP1M2, TTC27, OTX2, TTLL4, MZF1, CDHR1, GAB1, MLH1, NME4, RIBC1, AARSD1, MYBPC2, TEKT1, DGCR8, CDK5RAP1, SMN1, GART, PGGHG, ACOT1, PLEKHG5, SLC37A2, ADAMTS7, H2AZ1, REM2, SLX1B, MRPL24, TCEA1, QPRT, NHERF4, AHDC1, TMEM64, AHCY, BCAS1, PPA1, UTF1, BCAM, APOBEC2, TNFSF13, DRC3, SPC24, CHCHD5, RCCD1, ATIC, POLR1H, ENDOG, AGRP, OIP5, RNF125, TGDS, SLC25A16, SLC25A15, TAF10, APLP1, WDR3, YPEL1, PDSS1, FRY, HNRNPD, APOA2, SLC26A9, LCP1, HNRNPA2B1, SEMA3B, XRCC3, PRKCH, RAB26, DEPTOR, SETDB1, PRR15L, RFC3, CHEK1, VIT, CALML4, RBP1, SLC25A1, NEFM, CRABP1, PDLIM3, ZRANB3, SENP3, DMC1, BDH1, EFHC2, HAUS2, METRN, BCL2L14, TUB, MYO1G, LBR, SPAG5, REC8, CDK8, ZFP1, UHRF1, CLCA2, ALG6, PFAS, GINS4, SOCS7, CFAP52, EXOSC7, CPNE9, WNT7B, ATP23, MND1, PPRC1, MTMR12, SNU13, SPINT1, ZIC3, B9D1, SRL, MYL6B, SIX4, BTBD6, ZFP57, IDH3G, H1-10, SFN, CALCOCO2, MTMR7, LIFR, S100A14, MYO1F, RRAGB, QTRT1, SMARCAD1, TRIM63, TDP1, WEE1, DARS2, KBTBD7, TEX15, PRIM1, NUP98, SLC35F2, PLCH1, ELOVL6, DPPA3, PSPC1, MCCC2, SFRP1, HEATR3, SIGIRR, CBX5, WNT3A, PCCA, SEPHS2, POLE2, STAG3, RTN1, SLC5A6, NUSAP1, SNRPD3, MYCN, MCPH1, PIPOX, CSAD, SAP30, LMNB2, ITGB7, PIR, EXOSC5, RPL7L1, TSPAN1, SRSF5, APRT, CAPRIN2, TRMT5, GFPT2, IFITM1, RAD9B, SPRY1, ACTR3B, LGTN, ROGDI, TTYH1, TBC1D24, COX6B2, LTB, PRMT5, IL27RA, CHN1, DLL3, HUNK, MANBA, KLF15, SNRPN, DLGAP5, ATRX, IL24, GUF1, SLC39A10, KIFC2, PLA2G10, WDR77, ANXA9, ALOX5AP, NAPRT, AASDHPPT, SMTNL1, ARHGAP4, NOC4L, MARS2, POLD1, ADSS2, CLDN5, BCS1L, GTF3C2, RSL1D1, MEP1B, KIF18A, SHQ1, EIF4E, CRMP1, USP10, GBX2, CAMK2B, TM7SF2, DSG2, PDE9A, TNNI3, H2AC1, ABHD11, EIF2A, LSM6, ITK, FBXO27, SHROOM2, NIP7, LDHAL6B, POLR1E, AK7, ATF7IP2, NOP56, SENP1, TEX9, TAGLN3, PPP2R1B, FTSJ1, RIGI, HELLS, PLA2G2C, LRRC2, IRAG2, TKFC, MAST1, EN2, RPGR, MRPL17, NCF2, STMN3, AURKC, GRHL1, SMPD4, NUP107, CTNNAL1, IL12RB1, BDH2, ADSL, ATP13A3, CENPK, PCNA, RFC4, PTPN2, COBL, TOMM40L, TOMM70, SGF29, SPATA13, ELL3, KIF2C, FBLIM1, FOXM1, CGA, GNL3, ARHGAP30, UBA3, JARID2, SLC5A11, PABPC1, GTF3A, KRTCAP3, SYCE2, KPNB1, MSLN, VEGFC, MCL1, ASRGL1, CPN1, PPEF2, RNASEH2A, GPR160, MCF2L, PCSK6, RRM1, CLDN12, AMD1, GPN1, MYO5C, DDX59, KCNS3, UBD, BRIP1, PADI3, SLC38A4, SOX13, ERI1, SPN, TMEM40, TMEM79, RANBP17, RMND5B, AP3B2, GNG13, HCK, RAD51B, ABCB7, EFHC1, RNF5, SLC25A27, LEFTY2, NOC3L, CMTM4, NR0B1, ICAM4, LSM3

Column: mmc2.xlsx-all_peaks-Unnamed_17
Caption: in order to account for differences in ChIP efficiency. See also Figure S4D and **Table S5**  Document S2. Table S5
Genes (45): RIGI, PDCL2, DCBLD1, MORC1, COBL, PLEKHG1, MANBA, MAPT, SMARCAD1, TMEM40, VEGFC, GPA33, DPYS, NANOG, AOAH, DAPP1, LRRC2, ESRRB, LIFR, GLI2, BCAT1, GRSF1, ZFP57, SPATS1, LRRC34, NR0B1, ACP6, KLF15, KYAT3, JAM2, SPIC, KAT6B, TRH, MCF2, MYO1F, SERBP1, EFHC2, DDC, GSTA3, DLGAP3, FUT9, KLF2, TUBB2B, ETV4, BLNK
